Paper: PMC7689665
Gene lists read by software from the paper's tables and supplementary files (Rummagene). Names were converted to human gene symbols, whatever the organism studied; row order is not kept.

Column: ao0c03582.nxml--node_name
Caption: and targets were screened based on degree and betweenness centrality, respectively. As shown in **Table 2**  Network Analysis Results of the Key Active Components, Key Targets, and Key Pathways for the Antitumor Activity of Polygonatum sibiricum Flowerwogoninrhamnetindauriporphinechrysosplenetin B5-hydroxyl-7,8-panicolinPIK3CGAKT1PTGS2PTGS1MAPK14CCND1TP53GSK3BNOS2SCN5Apathways in cancerPI3K-Akt signaling pathwayproteoglycans in cancer
Genes (10): AKT1, CCND1, GSK3B, MAPK14, NOS2, PIK3CG, PTGS1, PTGS2, SCN5A, TP53
